Paper: PMC12613070
Gene lists read by software from the paper's tables and supplementary files (Rummagene). Names were converted to human gene symbols, whatever the organism studied; row order is not kept.

Column: mmc3.xlsx-NT-LNA1-Gene
Genes (291): POLR3GL, CCDC71, SLC71A1, HMGB1, ARL2, MCAM, DNAJC3, SLC44A2, TMEM243, KNL1, PTPN12, FTL, RFWD3, KLHDC10, GALNT6, SLC4A2, HSD17B8, RP9, FHIT, PTGR1, ARG2, MON2, MTX2, CARS2, AKAP12, PCGF6, CKB, CUX1, TSLIG3C, TCHP, CCDC77, FTO, TBC1D4, ZFPM1, BNIP2, PEF1, TMEM94, TAF13, DERL2, SESN1, PACSIN3, ATP6AP1, PPTC7, DERPC, FZR1, HCFC2, GCHFR, LSG1, CIAO3, PUSL1, GCSH, COX5B, BCAT1, SLC25A26, PSAT1, NAP1L1, PER1, METTL17, CGREF1, MAN1C1, NDFIP2, TRIM5, FBXL12, MFSD12, CAMK2G, DPH7, PAWR, MPRIP, WHR1, LRRC57, TMEM222, CAMK1, HEXA, GIGYF1, CENPL, SPRY1, HEATR5A, SNX9, RBBP8, PHGDH, GRAMD1A, HSD17B7, E4F1, SNX15, ANKRD16, COMMD9, LYRM7, POLE3, SLC23A2, POLR3H, MAP3K2, FBXO3, WAC, LONP1, CSTA, FHAD1, CNNM4, USF1, ZSCAN18, TECTA, MSANTD2, TYMP, RPL26L1, ANO10, SRP19, SHOC2, RNF113A, RPP25, PHKA1, OSBPL3, GIMAP6, PRKAB1, RAB39B, SYP, TMEM167B, SLC38A1, ATG2B, FIS1, SATB1, MCM9, CD70, FAM117B, PRKCD, UNC119B, PEBP1, SCARB1, HIF1AN, DERA, ZFYVE26, PSMG4, MAVS, ADCK5, DVL3, USP18, RPS6KA1, ANXA7, ITGB7, DGKD, LRRC58, GPRIN3, CAPZA2, IFT25, MSL2, PCBP1, PPP1CC, NDUFB8, PACS1, C19orf12, ZNF142, TTC33, CDK10, LIF, ARPC5L, MACF1, FBXL18, RWDD1, TNFRSF1A, DCPH1, ZNF800, KCTD12, NAB1, NF2, TIAM1, FBLN1, CBS, CBFB, GNAI1, LMAN2, CMTM6, PTP4A2, SLC29A1, ZNF277, PTGES2, LPIN2, TAF8, KLHL12, SNRPF, TMEM147, NAMPT, CRY2, TPK1, YWHAB, SNX30, ENY2, SYAP1, UCHL5, ITFG1, BRD3, TPRG1L, ATP10A, SNAP23, CD40LG, COX10, IRF8, CHAC2, IFIT1, BRMS1L, TNFRSF10B, POM121, FSCN1, NME4, ZNF275, SPPL2B, MSH3, GSE1, LARP1B, TIMM8B, FAM32A, SMIM7, RAB33B, LTA4H, UBA5, MAP7D2, ATG4B, CLGN, GOLM1, RSRC2, CDYL, OAS3, FAM133B, SLC38A2, BCR, ANXA6, BASP1, LRIG2, C11orf68, ECHDC1, SPOP, BCCIP, ZC3H14, RAP1A, XXYLT1, PLCL2, ANXA11, TRAM1, DENND1A, PPM1B, DHTKD1, DCAF4, IGF2BP1, GPBP1L1, MTHFSD, ARID3B, MTRES1, SAR1A, CSNK1G3, MED28, TMEM39A, OCIAD1, PTGES3, FBXO6, MKNK1, CASP9, DDAH2, SLAIN1, IFRD1, HDIP1, COMTD1, FAM193A, CCDC171, ANXA4, MPDU1, SPAG9, ZDHHC20, NEDD8, SRSF4, CPPED1, SLC43A1, RETREG3, RIN3, RSF1, RRBP1, COMMD7, GTPBP6, GPN3, ASF1A, SLC16A3, ZNF551, CEP78, ZDHHC18, MDFIC, PFDN2, CRBN, CYB5R2, SLC39A1, AHSG, DCAF8, ADAP1, DPP8, RUNX1, ZCCHC7
